Source: Rummagene, which extracts columns of genes from supplementary tables. Genes are given as human symbols even where the study used another organism, and not in the table's order.

Genes (16): PRRT2 DMPK IRAK1 CAMK1 TRIM24 ZHX2 SPG21 RPS6KA5 TTBK2 BCR DYRK1A TBK1 PDGFRB CAMKK2 STK24 CAMK2B
Column: 41598_2020_Article_72625.nxml--Family
Caption: the kinases with abundance or phosphorylation levels significantly changing in trisomic mice, we found **4**  Summary statistics for deregulated kinases showing altered abunances or phosphorylation stateNAKBCRRAFCAMKLCAMK1CAMK2CAMKKCAMK-UniqueDMPKCDKDCAMKLIRAKTrioPDGFRLmrSTE7STE11MAPKMASTTrkSTE20PKAPKCDYRKRSKbRSKRSKLTIF1TTBKWNK

Paper: PMC7524756
